Source: Rummagene, which extracts columns of genes from supplementary tables. Genes are given as human symbols even where the study used another organism, and not in the table's order.

Genes (6): CDKN1A CDKN2A HSF1 SLC3A2 TNFRSF14 TP53
Column: 44318_2024_220_MOESM1_ESM.pdf-0-ACTB

Paper: PMC11535022
